Paper: PMC11231391
Gene lists read by software from the paper's tables and supplementary files (Rummagene). Names were converted to human gene symbols, whatever the organism studied; row order is not kept.

Column: fcimb-14-1420389.nxml-Table_1-sample; fcimb-14-1420389.nxml-Table_2-sample; Table_1.docx-0-sample-id; Table_1.docx-1-sample-id
Genes (8): SOS1 NF2 NF1 PTPN11 RAF1 KRAS LZTR1 NRAS
